Gene lists read by software from the paper's tables and supplementary files (Rummagene). Names were converted to human gene symbols, whatever the organism studied; row order is not kept.

Genes (6): ATP5PF, F10, F2, F3, F5, F7
Column: pharmaceutics-12-00206.nxml--Code
Caption: The composition of all PFD-loaded liposomal formulations is presented in **Table 1**  Optimization and Characterization of Liposomal FormulationsF1F2F3F4F5F6F7F8 (PFD–Lip)F9 (PFD–D-Lip)F10

Paper: PMC7150896
